Paper: PMC10543513
Source: Rummagene, which extracts columns of genes from supplementary tables. Genes are given as human symbols even where the study used another organism, and not in the table's order.

Column: v319.xml-Table_2-Target
Genes (57): CLCN5 AQP4 SPARCL1 TNFRSF19 SRP68 SLC1A3 CCND2 S1PR1 SRBD1 NRP2 NFIA EPHB1 ALDOC OLIG2 SMIM12 HEY2 GLUL MKI67 GPC4 CLDN10 S100B PDLIM1 SLC1A4 SEMA3C ATP1B1 FABP7 FZD1 HEY1 VIM CCND1 FAM43A DAPP1 CDK1 SOX9 APPL2 ADCY1 HARS2 THBS1 ZBTB20 SLC6A11 KCNJ10 SLC7A11 SPARC PLD2 EMC7 GJA1 SYT11 HES5 SLC1A2 GLI1 GSN EPHB2 TLN2 KALRN FZD10 SHH TNF
